Paper: PMC11640166
Gene lists read by software from the paper's tables and supplementary files (Rummagene). Names were converted to human gene symbols, whatever the organism studied; row order is not kept.

Column: animals-14-03367.nxml-Table_5-Symbol
Genes (6): AKAP7 FRYL PDP1 PUDP TSHZ1 USP43
